Source: Rummagene, which extracts columns of genes from supplementary tables. Genes are given as human symbols even where the study used another organism, and not in the table's order.

Genes (169): ALOX5AP, ABCB11, CDK12, ERBIN, CHEK1, TOM1, MSH3, NCOR1, TM9SF4, INPP4B, MCL1, SPOCK1, ATR, NRG1, ATP13A4, FGF3, TP53, PALLD, FGF23, KMT2A, TUBD1, FBXW7, FGF1, PTEN, RBFOX3, PTN, NBN, REV1, PDGFRB, FGFR3, JAK3, FGF4, KRAS, RAD51, FGF2, MSH2, TAB2, MET, TRDMT1, MLH1, MAP2K1, AKT3, ERBB3, CSDE1, TRIM5, FGF10, ERBB4, ST3GAL4, FECH, BARD1, ZZEF1, LY9, MUTYH, NF1, CDK6, MDM2, SLC35F4, CARD11, CADM1, TET2, TST, IDH1, FGFR4, EP300, RAP1GAP2, STYX, JAK2, PTCH1, KLHL32, RAD51B, FZD3, GNB3, FAM135B, ABRAXAS1, ATM, POLR1G, TSC2, CREBBP, PPP2R2A, MACROD2, CEBPA, FLT3, GNAQ, TSC1, AKT2, MSH6, GABRA2, CCND3, GNAS, BRCA2, RAB31, DPP6, CTNNB1, CCNE1, ALK, CHRM3, RAF1, FGF6, FGF19, SDK1, VAT1L, NOTCH3, MDM4, LAMP1, LINGO2, TGFBR3, PIK3R1, CDKN2A, MUC19, RPS6KB1, CHEK2, AR, XRCC2, MYCN, DKK2, RB1, IMMP2L, MROH6, ERCC1, FGF5, RAD51D, ADAMTS2, MAST4, BRAF, NOTCH2, FGFR2, NOTCH1, CCND1, APC, FGF8, ROS1, IGFBPL1, FANCL, FGFR1, ESR1, PIK3CD, DDR2, ERCC2, FOXL2, TNFRSF11B, MLLT3, WNK1, PLXNC1, ERG, FLT1, HNF1A, ARID1A, GAMT, PIK3CA, SLC6A2, EGFR, PTPN11, GEN1, FGF14, PALB2, FAM227B, PON2, VHL, RICTOR, MYC, KDR, BRCA1, ERBB2, NRAS, BCL2, PDGFRA, RET, HIVEP1, MYCL
Column: 41416_2020_1218_MOESM2_ESM.xlsx-Table_S3-Unnamed_15
Caption: genomic regions of TST170. For more detailed information, see Supplementary Methods and Supplementary Tables **S3**  Supplementary Table S3

Genes (38): GNAQ, MYC, ERBB2, NOTCH1, ERBB3, CDKN2A, JAK2, KRAS, FLT1, FLT3, RAD51, NRAS, NOTCH3, CTNNB1, PIK3CA, BRCA2, ERCC2, ALK, PTPN11, MYCL, FGFR4, NF1, GNAS, TET2, PTEN, ARID1A, FBXW7, NOTCH2, MLH1, RICTOR, ROS1, BRCA1, APC, BARD1, TP53, KDR, CREBBP, XRCC2
Column: 41416_2020_1218_MOESM2_ESM.xlsx-Table_S4-Unnamed_14
Caption: genomic regions of TST170. For more detailed information, see Supplementary Methods and Supplementary Tables **S3**  Supplementary Table S3

Genes (12): MYCN, MLLT3, FLT1, PIK3R1, TP53, GNAS, JAK3, CDK12, PTEN, CDKN2A, ARID1A, FGFR4
Column: 41416_2020_1218_MOESM2_ESM.xlsx-Table_S6-Unnamed_14
Caption: genomic regions of TST170. For more detailed information, see Supplementary Methods and Supplementary Tables **S3**  Supplementary Table S3

Genes (18): RAD51B, CHEK2, RAD51D, CHEK1, ATM, RAD51, GEN1, NBN, ATR, MLH1, ERCC1, MUTYH, BRCA1, BRCA2, PALB2, FBXW7, ERCC2, MSH3
Column: 41416_2020_1218_MOESM2_ESM.xlsx-Table_S9-Unnamed_7
Caption: genomic regions of TST170. For more detailed information, see Supplementary Methods and Supplementary Tables **S3**  Supplementary Table S3

Genes (43): PARP1, FEN1, ARID1A, BAP1, APC, BARD1, APEX1, RFC1, NEIL3, APEX2, AKT3, MPG, BCL6, RFC5, NEIL2, PCNA, PARP2, TDG, PNKP, PARP3, RFC4, OGG1, MUTYH, NEIL1, BRAF, ALK, XRCC1, AKT1, AR, ATR, AKT2, APLF, BCL2, NTHL1, RFC2, ATM, UNG, BRCA2, RFC3, BRCA1, SMUG1, MBD4, POLD1
Column: 41416_2020_1218_MOESM2_ESM.xlsx-Tables_S10_and_S11-Unnamed_1
Caption: genomic regions of TST170. For more detailed information, see Supplementary Methods and Supplementary Tables **S3**  Supplementary Table S3

Genes (29): MSH6, CARD11, MSH3, CHEK2, CD79A, MLH3, CHEK1, POLE, MSH5, MSH2, BTK, CDKN2A, CDK12, CCND1, CCND2, LIG1, CD79B, MLH1, CCNE1, PMS2, EXO1, PMS1, MSH4, LIG3, CDH1, BRIP1, CDK6, CEBPA, CDK4
Column: 41416_2020_1218_MOESM2_ESM.xlsx-Tables_S10_and_S11-Unnamed_2
Caption: genomic regions of TST170. For more detailed information, see Supplementary Methods and Supplementary Tables **S3**  Supplementary Table S3

Genes (43): ERCC8, CSF1R, ERBB3, XPC, ERCC5, EZH2, ERCC2, GTF2H4, GTF2H2, ESR1, DNMT3A, DDB1, ABRAXAS1, GTF2H1, XAB2, EGFR, ERBB2, RPA1, ERCC1, DDR2, ERCC4, GTF2H5, ERBB4, EP300, CREBBP, RPA4, RPA3, DDB2, UVSSA, CETN2, XPA, MMS19, CCNH, CDK7, RAD23B, GTF2H3, ERG, RAD23A, RPA2, MNAT1, CTNNB1, ERCC3, ERCC6
Column: 41416_2020_1218_MOESM2_ESM.xlsx-Tables_S10_and_S11-Unnamed_3
Caption: genomic regions of TST170. For more detailed information, see Supplementary Methods and Supplementary Tables **S3**  Supplementary Table S3

Genes (36): FGF14, RAD51D, FGF23, RAD54B, FANCL, FGF10, FGF3, FANCI, SLX1A, FGF2, MRE11, FGF8, FBXW7, SLX1B, XRCC3, FGF5, FGF9, GEN1, RBBP8, NBN, RAD54L, RAD52, FGF4, FGF1, BRCA1, RAD51B, RAD51, DMC1, XRCC2, CHEK2, FGFR1, FGF7, ERCC1, ATM, FGF6, RAD50
Column: 41416_2020_1218_MOESM2_ESM.xlsx-Tables_S10_and_S11-Unnamed_4
Caption: genomic regions of TST170. For more detailed information, see Supplementary Methods and Supplementary Tables **S3**  Supplementary Table S3

Genes (38): FANCB, MUS81, FANCC, FOXL2, FANCG, FANCM, BRIP1, FAAP24, CHEK1, FLT1, HRAS, FAAP20, FANCL, FANCE, FLT3, FGFR4, FANCD2, JAK2, EME1, RAD51C, GNA11, HNF1A, IDH2, GNAQ, SLX4, FANCI, FAN1, INPP4B, BRCA2, GEN1, FGFR3, FANCF, GNAS, ATR, FANCA, FGFR2, IDH1, PALB2
Column: 41416_2020_1218_MOESM2_ESM.xlsx-Tables_S10_and_S11-Unnamed_5
Caption: genomic regions of TST170. For more detailed information, see Supplementary Methods and Supplementary Tables **S3**  Supplementary Table S3

Genes (23): DCLRE1C, MPL, JAK3, MRE11, MAP2K1, MDM4, PRKDC, MLLT3, XRCC5, MLH1, FBXW7, XRCC4, KDR, NHEJ1, MET, MDM2, MAP2K2, KRAS, MCL1, MSH2, XRCC6, KIT, GEN1
Column: 41416_2020_1218_MOESM2_ESM.xlsx-Tables_S10_and_S11-Unnamed_6
Caption: genomic regions of TST170. For more detailed information, see Supplementary Methods and Supplementary Tables **S3**  Supplementary Table S3

Genes (19): MSH6, NOTCH1, NRG1, MYCN, MYCL, MTOR, ALKBH3, MGMT, NRAS, NF1, MYD88, NPM1, NOTCH3, MSH3, MYC, ALKBH2, NOTCH2, NBN, MUTYH
Column: 41416_2020_1218_MOESM2_ESM.xlsx-Tables_S10_and_S11-Unnamed_7
Caption: genomic regions of TST170. For more detailed information, see Supplementary Methods and Supplementary Tables **S3**  Supplementary Table S3

Genes (16): PMS2, PIK3R1, PIK3CB, RAD51B, PTEN, PIK3CA, RAD51, PALB2, PDGFRA, PTPN11, PTCH1, PPP2R2A, PIK3CG, PIK3CD, RAD51C, PDGFRB
Column: 41416_2020_1218_MOESM2_ESM.xlsx-Tables_S10_and_S11-Unnamed_8
Caption: genomic regions of TST170. For more detailed information, see Supplementary Methods and Supplementary Tables **S3**  Supplementary Table S3

Genes (16): SMARCB1, SLX4, ROS1, RPS6KB1, TET2, SMAD4, RICTOR, RAD51D, SMO, RAD54L, STK11, TERT, SRC, RET, TP53, RB1
Column: 41416_2020_1218_MOESM2_ESM.xlsx-Tables_S10_and_S11-Unnamed_9
Caption: genomic regions of TST170. For more detailed information, see Supplementary Methods and Supplementary Tables **S3**  Supplementary Table S3

Genes (7): HR, VHL, TSC1, XRCC2, NR1H2, MRC1, TSC2
Column: 41416_2020_1218_MOESM2_ESM.xlsx-Tables_S10_and_S11-Unnamed_10
Caption: genomic regions of TST170. For more detailed information, see Supplementary Methods and Supplementary Tables **S3**  Supplementary Table S3

Paper: PMC7961070
